Paper: PMC6581759
Source: Rummagene, which extracts columns of genes from supplementary tables. Genes are given as human symbols even where the study used another organism, and not in the table's order.

Column: ott-12-4517.nxml--Gene_names
Caption: The log FC and P.Value of top 10 up and down-DEGsUpregulatedCDKN2ASPP1SYCP2MMP12CXCL8DownregulatedKRT13KRT1MALCRISP3CRNN
Genes (13): GREB1, TGM3, BBOX1, EDN3, KRT13, RHCG, KLK13, ZBED2, ECT2, PPL, CDKN2A, S100A9, PI3

Column: ott-12-4517.nxml--Unnamed_2
Caption: The log FC and P.Value of top 10 up and down-DEGsUpregulatedCDKN2ASPP1SYCP2MMP12CXCL8DownregulatedKRT13KRT1MALCRISP3CRNN
Genes (14): CRYAB, KRT1, SPP1, ZNF750, ENDOU, SULT2B1, AIM2, ID4, CFD, HOPX, CWH43, IL18, SLURP1, CRCT1

Column: ott-12-4517.nxml--Unnamed_3
Caption: The log FC and P.Value of top 10 up and down-DEGsUpregulatedCDKN2ASPP1SYCP2MMP12CXCL8DownregulatedKRT13KRT1MALCRISP3CRNN
Genes (14): SERPINB1, GLTP, SPINK5, HPGD, TOP2A, HSPB8, CLCA4, SOSTDC1, GYS2, SPRR1B, SYCP2, CRABP2, MAL, KLK12

Column: ott-12-4517.nxml--Unnamed_4
Caption: The log FC and P.Value of top 10 up and down-DEGsUpregulatedCDKN2ASPP1SYCP2MMP12CXCL8DownregulatedKRT13KRT1MALCRISP3CRNN
Genes (14): DTL, ALOX12, ALOX12B, KRT6B, KLK11, CYP3A5, IVL, S100A12, SPRR1A, MMP12, CRISP3, SERPINB4, PRSS3, KRT4

Column: ott-12-4517.nxml--Unnamed_5
Caption: The log FC and P.Value of top 10 up and down-DEGsUpregulatedCDKN2ASPP1SYCP2MMP12CXCL8DownregulatedKRT13KRT1MALCRISP3CRNN
Genes (14): KLF4, FGFBP1, NSG1, ACP3, GPX3, IL1R2, RFC4, SPRR2B, SPRR3, SERPINB2, PPP1R3C, CXCL8, TMPRSS11E, CRNN

Column: ott-12-4517.nxml--Unnamed_6
Caption: The log FC and P.Value of top 10 up and down-DEGsUpregulatedCDKN2ASPP1SYCP2MMP12CXCL8DownregulatedKRT13KRT1MALCRISP3CRNN
Genes (12): CXCL14, UPK1A, CDA, MMP1, CLIC3, APOBEC3B, EMP1, DSG1, TMPRSS11D, TGM1, ESR1, AKR1B10

Column: ott-12-4517.nxml--Genes
Caption: The log FC and P.Value of top 10 up and down-DEGsUpregulatedCDKN2ASPP1SYCP2MMP12CXCL8DownregulatedKRT13KRT1MALCRISP3CRNN
Genes (10): CRNN, CXCL8, CDKN2A, KRT13, MAL, SPP1, SYCP2, KRT1, CRISP3, MMP12
